Paper: PMC10883927
Source: Rummagene, which extracts columns of genes from supplementary tables. Genes are given as human symbols even where the study used another organism, and not in the table's order.

Column: 42003_2024_5818_MOESM6_ESM.xlsx-Figure_4c-features_plot
Genes (29): SOX9, HNF1B, ALB, PIGR, ANPEP, SOX6, HNF4A, CXCL8, CTBP2, KRT8, BCL2, FGFR2, WWTR1, GATA6, GATA4, TM4SF4, ANXA4, PROX1, SOX17, ONECUT2, TBX3, KRT18, ALCAM, CLDN1, FOXA1, FOXA2, FGFR3, SPP1, ELF3

Column: 42003_2024_5818_MOESM6_ESM.xlsx-Figure_4d-features_plot
Genes (28): SPP1, JAG1, PROX1, PPARGC1A, ONECUT1, KRT18, MAML3, HNF1B, PIGR, AOX1, BCL2, RBPJ, ABCA1, FGFR3, HES1, ONECUT2, FOXA2, SOX6, SOX9, NOTCH2, SLC27A2, GPC6, RUNX2, ANXA4, KRT8, TDO2, GATA6, ANPEP
